Paper: PMC11674182
Gene lists read by software from the paper's tables and supplementary files (Rummagene). Names were converted to human gene symbols, whatever the organism studied; row order is not kept.

Column: 12974_2024_3327_MOESM1_ESM.pdf-1-UMAP_2_UMAP_2
Genes (13): CCR4, CD14, CD247, CD3D, CXCR3, FOXP3, HAVCR2, IL2RA, MARCO, PRF1, SELL, TNFRSF21, XCL1

Column: 12974_2024_3327_MOESM1_ESM.pdf-1-Unnamed_2
Genes (8): CD163, CD27, CD4, FCER1A, GATA3, IFNG, IL10, TBX21

Column: 12974_2024_3327_MOESM1_ESM.pdf-1-UMAP_2_5
Genes (10): CCR6, CD19, CD37, CD8A, FCGR3A, GNLY, IL7R, NKG7, S100A4, TCF4

Column: 12974_2024_3327_MOESM1_ESM.pdf-1-UMAP_2_7
Genes (8): CCR7, CD24, CD38, CD8B, GZMB, KLRF1, PPBP, TIGIT
